Paper: PMC11901410
Source: Rummagene, which extracts columns of genes from supplementary tables. Genes are given as human symbols even where the study used another organism, and not in the table's order.

Column: KEPI_A_2471127_SM5343.xlsx-Sheet1-Unnamed_23
Genes (29): ACE, AGPAT3, ANGPTL2, ANGPTL8, APOB, ARHGAP24, ARHGAP25, CAPG, CEP68, CPN1, FASN, GPD1, GRHL3, IGFBP1, IP6K3, MFAP4, MPZL2, MYLK, MYRF, NPC1L1, PGAM5, PLAC8, POLR2H, POPDC2, RAB17, RPH3AL, STS, TPPP3, TRAF1

Column: KEPI_A_2471127_SM5342.xlsx-Supplement4-Symbol2
Genes (214): ACP1, ACTA2, ACVR2A, ADGRG1, ADORA2B, AGO4, AKT1, AKT2, ANPEP, APAF1, APP, ARF3, ARF4, ARHGEF18, ARID1A, ARID2, ATF4, AXIN2, AXL, BAMBI, BAX, BBC3, BCKDHB, BCL2, BCL2L1, BCL2L11, BDNF, BMP1, BMPR2, BRCA1, BTRC, CASP3, CCND1, CCNE1, CD40, CD44, CDC25A, CDC42, CDK6, CDK9, CDKN1A, CDKN1B, CDX2, CEBPB, CFL2, CHUK, COL1A1, COL1A2, COL3A1, COL5A3, CREB1, CRKL, CSF1R, CSNK1D, CXCR4, CYP1B1, DDIT3, DHX15, DIRAS3, DRD3, DUSP1, DYRK1A, E2F1, E2F5, EFNB1, EGFR, EHMT1, EOMES, ESR1, ETS1, F2, FADD, FANCD2, FAS, FASLG, FGF16, FOS, FOXO1, FOXO3, G6PD, GATA6, GNPDA2, GPD1, GPD2, GRB2, HACD2, HDAC1, HDAC4, HES1, HIF1A, HMOX1, ICAM1, IGF1, IGF1R, IL12RB2, IL1R1, IL1RAP, IL2RG, IL36R, IL6R, INPP5F, IRAK1, IRAK2, ITGB3, JAG1, JAK1, KIT, KLK10, KRAS, LBP, LIN28A, LRP1, LTB, MAP2K1, MAP2K4, MAP3K12, MAX, MCL1, MDH2, MECP2, MEF2A, MET, MMP14, MMP16, MMP9, MR1, MTOR, MYC, MYCN, MYH9, NCOA3, NF1, NF2, NLK, NOS2, NOTCH1, NRAS, OAT, ODC1, PA2G4, PAK5, PDCD4, PDGFRA, PDPK1, PELI1, PIK3R1, PKMYT1, POLA2, POLR2C, PPARA, PPARG, PPM1D, PPP1R7, PPP2R2A, PRDX6, PRIM1, PTEN, PTGS2, PTPN11, PTPRF, PXN, PXYLP1, RAP1A, RASA1, RB1, RBL2, RHOA, RHOB, RPS6KA5, RXRA, S1PR1, SERBP1, SET, SHC1, SIRT1, SLC25A13, SMAD1, SMAD4, SMAD5, SMC1A, SMOX, SOD2, SOD3, SOX5, SP1, SPHK1, SRF, SRM, STAT1, STAT3, SUZ12, TBK1, TGFB3, TGFBR1, TGFBR2, TIMP3, TJP1, TLR1, TLR10, TLR4, TLR7, TLR9, TNF, TP53, TRAF6, TUBB2A, UHMK1, VEGFA, VEGFC, VIM, WEE1, YWHAQ, YY1, ZEB1

Column: KEPI_A_2471127_SM5341.xlsx-Sheet1-Molecules
Genes (6): AGPAT3, FASN, GPD1, IP6K3, POLR2H, TRAF1
